Paper: PMC11539432
Source: Rummagene, which extracts columns of genes from supplementary tables. Genes are given as human symbols even where the study used another organism, and not in the table's order.

Column: 12886_2024_Article_3752.nxml-Table_5-VD
Genes (5): ACKR2 CENPX DIO2 MAB21L3 UBA7
